Source: Rummagene, which extracts columns of genes from supplementary tables. Genes are given as human symbols even where the study used another organism, and not in the table's order.

Genes (92): ABCB9, ABO, ADORA1, ANKRD45, ASB18, AZGP1, BAIAP2L2, BORCS8-MEF2B, C1QTNF4, C8orf44-SGK3, CD3G, CDCA4, CENPU, CHN2, CKS2, COX8C, CRHR2, CXCL1, DDTL, DIRAS3, DNAH8, DNASE2B, DSCC1, DYNLL1, EAF2, FAM43B, FAM86B2, FCGR2C, FHAD1, FKBP1B, FOXF2, GAL3ST1, GIMAP1-GIMAP5, GIMAP5, GPR132, HPX, KCNB1, KCND3, KRTCAP3, L3MBTL4, LRRC37A, LZTS1, MAN1A2, MS4A8, MYH1, NETO2, NICN1, NKAIN2, NME5, OR7D2, PCDHB12, PCDHGB2, PCSK4, PDZK1IP1, PRDM7, PRELID2, PROSER2, PRR7, PSD, PSD4, PSMA5, PTCH2, PTGDR, PTPRCAP, RBIS, RECQL4, RUBCNL, SAYSD1, SCLY, SHBG, SHISA3, SLC60A1, SLCO1A2, SLX4IP, SNX31, SPAM1, SPC25, SPIC, ST6GALNAC3, TASOR2, TFAP2E, TMC6, TMC8, TMEM119, TMEM216, TMEM71, TNFSF13B, TRA, UQCR11, VSTM1, ZC2HC1A, ZDHHC15
Column: 13395_2019_194_MOESM3_ESM.txt--gene
Caption: PCA did not reveal a separation of the unloaded and loaded muscle samples (Fig. **3**)  182genes_withFDR. (TXT 8 kb)

Paper: PMC6466682
